Paper: PMC6113136
Gene lists read by software from the paper's tables and supplementary files (Rummagene). Names were converted to human gene symbols, whatever the organism studied; row order is not kept.

Column: PHY2-6-e13817.nxml--Murine
Caption: mass using a RNA extracting kit (life Technologies, Germany) as described (Sayyed et al. 20**1**)  Murine primer sequences18sCASP1CASP8COL1A1FADDKIM1IL22NGALSSeCKsTIMP2Transgelin
Genes (8): FADD, CASP8, CASP1, COL1A1, TIMP2, LCN2, IL22, HAVCR1
